Gene lists read by software from the paper's tables and supplementary files (Rummagene). Names were converted to human gene symbols, whatever the organism studied; row order is not kept.

Genes (281): A2M ABCB11 ABCG2 ACACB ADAM15 ADGRG7 AEBP1 AHCYL1 ALDH6A1 ALPL ANXA10 APOM ARCN1 ARHGAP17 ARHGAP5 ARHGEF17 ASCL2 ATP5MC1 ATP5ME ATP6V0A4 ATP6V1B2 B3GALT5 B3GALT6 B3GAT3 BARX1 BCAR1 BCHE BCL2L13 BFAR BHLHA15 BMX CAND2 CBLB CCL25 CCM2 CDC20 CDC34 CDC42BPG CDK14 CDK2 CEBPA CERS5 CETN1 CHRM4 CHRNA4 CLK4 CLPB CNKSR1 CNOT6 COQ8A COX6A2 CSNK2B CST6 CTAGE1 CTCF CTCFL CYB5B CYB5R4 CYBRD1 DDR1 DDX3X DGKD DHX16 DUSP22 EFCAB13 EIF4A2 ELAC2 ELMO2 ERBB4 FAM216A FASN FLI1 FMO1 FOXJ3 FXYD6 FYCO1 GALNT9 GAPDHS GCM2 GFOD1 GGPS1 GIT2 GPI GPR6 GRHL1 GRHL3 GRM4 GRM8 GSX2 GTF2E2 GTF2I H2AC20 H6PD HARS2 HCN4 HLF HMCN1 HMGCS1 HOXA9 HOXC12 HOXC5 HRG IDUA IFNA2 IGF1 IGF1R IGSF6 IKZF1 IKZF5 IL12A INPP5A IRAK1BP1 ITGA7 ITPA JADE3 KARS1 KAT7 KCND1 KDELR3 KIR3DL1 KIR3DL3 KLF16 KLK3 LCAT LCLAT1 LCN15 LCN2 LCP1 LOXL4 MBD3L2 MC4R MC5R MCF2L2 MCM8 MED20 MED21 MEN1 MEP1A METTL1 MKNK2 MLLT6 MMAA MSH5 MTA2 MTMR1 MYDGF MYO3B NAAA NADK NARS1 NAT2 NDUFA5 NEUROD1 NFIC NHLH2 NKX1-1 NKX2-5 NLGN2 NMUR2 NPR1 NRBF2 NRP2 NT5C NUP153 NYX OLIG1 ONECUT1 OR12D2 OVGP1 OVOL2 PA2G4 PAK6 PCYT2 PDAP1 PDCL2 PDPK1 PDYN PEBP4 PFKFB1 PHOX2B PIP5K1B PLCL1 PLK1 PNPLA4 POLD4 PPIL1 PPIL3 PPP1R8 PPP4R2 PRKAA1 PRKD1 PRSS16 PSAP PSMD9 PTN PTPRB PTPRG PTS RAB6A RABGGTA RABIF RASA4 RASAL1 RAX RBBP4 RFX4 RGPD4 RGS9 RGSL1 RHCE RNASE11 RNF138 RPS13 RPS6KA3 RRN3 RSU1 S100A12 SBF1 SCAP SCARB1 SCARB2 SCO1 SCYL3 SDHB SEMA3A SERPINA5 SERPINB13 SERTAD4 SGK1 SLA2 SLC25A32 SLC28A2 SLC41A1 SNRPB SNRPE SORD SOX8 SPRY3 SREBF2 SRSF6 SUPT5H SYT4 TAAR2 TANK TCAP TCF7L1 TEP1 TEX101 TGIF1 THOP1 TIAM2 TJP1 TM7SF2 TM9SF3 TNFSF4 TPK1 TRAPPC8 TRIM50 TRIP6 TRPT1 TRPV3 TTR UGT8 USPL1 VAX2 VCPIP1 WFDC10B WT1 XYLT1 ZBED1 ZBTB16 ZCCHC2 ZFYVE16 ZNF117 ZNF18 ZNF223 ZNF239 ZNF587 ZNF85 ZRSR2 ZSCAN2
Column: oncotarget-06-26909-s002.xls-Supplementary_Table_1-Unnamed_0
Caption: in tumors otherwise unresponsive to statins. Of 283 significantly under-represented shRNAs following fluvastatin treatment (**Supplementary Table 1**)

Paper: PMC4694962
